Paper: PMC9520794
Source: Rummagene, which extracts columns of genes from supplementary tables. Genes are given as human symbols even where the study used another organism, and not in the table's order.

Column: 12859_2022_4947_MOESM1_ESM.xlsx-Supp_Table_S1a-Supplemental_Table_S1a_Gene_findings_from_the_UKB_analysis_where_TBV_is_the_trait_of_interest_Shown_in_the_table_are_the_p-values
Caption: the UKB cohort and identified 208 significant gene-TBV associations, which involved 52 genes and **1**  Additional file 1: This file contains the following supplementary tables. Supplemental Table S1a. Gene findings from the UKB analysis, where TBV is the trait of interest. Shown in the table are the p-values. Supplemental Table S1b. Gene findings from the ENIGMA2 analysis, where ICV is the trait of interest. Of note, this is a targeted analysis which only examines the gene findings from the previous UKB analysis. In other words, we were looking for which TBV-associated genes were also significantly associated with ICV. Shown in the table are the p-values. Supplemental Table S2. Among 10 genes discovered in our study, 9 of them (except FAM215B) are significantly associated with TBV in the gene-based association analysis of the original UKB GWAS (Zhao et al.). Supplemental Table S3. Results of enrichment analysis of 10 discovered genes on Gene Ontology Biological Processes. Supplemental Table S4. Results of enrichment analysis of 10 discovered genes on Gene Ontology Molecular Functions
Genes (49): LRRC37A TNPO2 CALHM2 SUOX PCOLCE FOXO3 GIPC3 CYP21A2 RHEBL1 KANSL1 ZNF626 ARHGAP27 INA IL23A ZCWPW1 HLA-B PPP2R3A NT5C2 MAN1B1 RPS26 NOTCH4 HLA-DRB5 CRHR1 SLK MAPT USP16 PDCD11 SCN9A HLA-C ARL17A MEPCE RNASEH2B FKBPL PILRB HLA-DQB1 TSC22D4 PLEKHM1 NSF FMNL1 HSPA1L RNF224 LRRC37A2 HLA-DRB1 NCOA7 PUS10 HLA-DQA1 SPPL2C RECQL4 PILRA

Column: 12859_2022_4947_MOESM1_ESM.xlsx-Supp_Table_S3-Unnamed_8
Genes (7): CRHR1 FOXO3 KANSL1 MAPT NSF SPPL2C PLEKHM1

Column: 12859_2022_4947_MOESM1_ESM.xlsx-Supp_Table_S4-Unnamed_8
Genes (6): FOXO3 CRHR1 KANSL1 MAPT SPPL2C NSF
